Paper: PMC7932894
Source: Rummagene, which extracts columns of genes from supplementary tables. Genes are given as human symbols even where the study used another organism, and not in the table's order.

Column: main.nxml--Metric
Caption: assess the quality of the post-processing results and their relative frequencies are shown in **Table 4**  Listing of the metrics that were reported in the literature to evaluate the quality of the post processed images. SSIM = Structural similarity; PSNR = peak signal-to-noise ratio; MSE = mean squared error; SNR = signal-to-noise ratio; CNR = contrast-to-noise ratio; MAE = mean absolute error; RMSE = root mean squared error; PCC = Pearson correlation coefficient; EPI = edge preserving index; NCC = normalized correlation coefficientSSIMPSNRMSESNRCNRMAERelative MSERMSEPCCEPINCC
Genes (6): CRYGD CNR1 SLC12A3 SLC6A1 TFPI ENO3
